Paper: PMC10929107
Gene lists read by software from the paper's tables and supplementary files (Rummagene). Names were converted to human gene symbols, whatever the organism studied; row order is not kept.

Column: 12979_2024_Article_424.nxml-Table_2-Unnamed_0; 12979_2024_424_MOESM2_ESM.docx-0-
Genes (30): CD244, CSF1, CXCL1, CXCL11, CXCL5, CXCL6, FCGR3B, HGF, IDUA, IFNG, IL10RB, IL13, IL20RA, IL2RB, IL6R, ITGAM, LYVE1, NGF, NOTCH1, PRCP, PTPRS, REG1A, REG3A, SLAMF7, SOD1, TNFRSF9, TNFSF14, TREML2, TSLP, VCAM1

Column: 12979_2024_424_MOESM1_ESM.docx-0-Protein_symbol
Genes (300): ACE2, ADA, ADAMTS13, ADM, AGRP, ALCAM, AMBP, ANG, ANGPT1, ANGPTL3, ANPEP, AOC3, APOM, ARTN, AXIN1, AXL, AZU1, C1QTNF1, C2, CA1, CA3, CA4, CA5A, CASP3, CCL11, CCL13, CCL14, CCL15, CCL16, CCL17, CCL18, CCL19, CCL2, CCL20, CCL23, CCL24, CCL25, CCL28, CCL3, CCL4, CCL5, CCL7, CCL8, CD163, CD244, CD274, CD4, CD40, CD40LG, CD46, CD5, CD59, CD6, CD84, CD8A, CD93, CDCP1, CDH1, CDH5, CEACAM8, CES1, CFHR5, CHI3L1, CHIT1, CHL1, CNDP1, CNTN1, COL18A1, COL1A1, COMP, CPA1, CPB1, CR2, CRTAC1, CSF1, CST3, CST5, CSTB, CTRC, CTSD, CTSL, CTSZ, CX3CL1, CXCL1, CXCL10, CXCL11, CXCL16, CXCL5, CXCL6, CXCL9, DCN, DECR1, DEFA1, DLK1, DNER, DPP4, EFEMP1, EGFR, ENG, EPHB4, F11, F7, FABP2, FABP4, FAP, FAS, FCGR2A, FCGR3B, FCN2, FETUB, FGF19, GAS6, GDF15, GDNF, GLO1, GNLY, GP1BA, GP6, GRN, HAO1, HAVCR1, HGF, HMOX1, HSPG2, ICAM1, ICAM2, ICAM3, IDUA, IFNG, IGFBP1, IGFBP3, IGFBP6, IGFBP7, IKBKG, IL10, IL10RA, IL10RB, IL12B, IL13, IL16, IL17A, IL17C, IL17D, IL17RA, IL1R1, IL1R2, IL1RN, IL2, IL20RA, IL27, IL2RB, IL36R, IL4, IL4R, IL5, IL6, IL6R, IL7, IL7R, ITGAM, ITGB1BP2, ITGB2, KIT, KITLG, KLK6, LCN2, LEP, LIF, LIFR, LILRB1, LILRB2, LILRB5, LPL, LTA, LTBP2, LTBR, LYVE1, MARCO, MB, MBL2, MEGF9, MEPE, MERTK, MET, MFAP5, MMP10, MMP12, MMP2, MMP3, MMP7, MMP9, MPO, NCAM1, NGF, NID1, NOTCH1, NPPB, NRP1, NRTN, NTF3, OSM, OSMR, PAM, PAPPA, PARP1, PCOLCE, PCSK9, PDCD1LG2, PECAM1, PGF, PGLYRP1, PI3, PLA2G7, PLAUR, PLTP, PLXNB2, PON3, PRCP, PRELP, PROC, PRSS2, PRSS27, PRSS8, PRTN3, PTPRS, PTX3, QPCT, RARRES2, REG1A, REG3A, REN, RETN, S100A12, SAA4, SCGB3A2, SELE, SELL, SELP, SELPLG, SERPINA12, SERPINA5, SERPINA7, SFTPD, SIRT2, SLAMF1, SLAMF7, SOD1, SOD2, SORT1, SPARCL1, SPON1, SPON2, SPP1, SRC, ST6GAL1, STAMBP, STK4, SULT1A1, TCN2, TEK, TF, TFF3, TFPI, TGFA, TGFBI, TGFBR3, TGM2, THBS2, THBS4, THPO, TIE1, TIMD4, TIMP1, TIMP4, TNC, TNF, TNFRSF10A, TNFRSF10B, TNFRSF10C, TNFRSF11A, TNFRSF13B, TNFRSF14, TNFRSF1A, TNFRSF1B, TNFRSF9, TNFSF10, TNFSF11, TNFSF12, TNFSF13B, TNFSF14, TNXB, TREML2, TRRAP, TSLP, UMOD, VASN, VCAM1, VEGFD, VSIG2, XCL1

Column: 12979_2024_424_MOESM1_ESM.docx-0-Gene_symbol
Genes (352): ACE2, ACP5, ADA, ADAMTS13, ADM, AGER, AGRP, ALCAM, AMBP, ANG, ANGPT1, ANGPTL3, ANPEP, AOC3, APOM, ARTN, AXIN1, AXL, AZU1, BLMH, BMP6, BOC, C1QTNF1, C2, CA1, CA3, CA4, CA5A, CASP3, CASP8, CBLIF, CCL11, CCL13, CCL14, CCL15, CCL16, CCL17, CCL18, CCL19, CCL2, CCL20, CCL23, CCL24, CCL25, CCL28, CCL3, CCL4, CCL5, CCL7, CCL8, CD163, CD244, CD274, CD4, CD40, CD40LG, CD46, CD5, CD59, CD6, CD84, CD8A, CD93, CDCP1, CDH1, CDH5, CEACAM8, CES1, CFHR5, CHI3L1, CHIT1, CHL1, CNDP1, CNTN1, COL18A1, COL1A1, COMP, CPA1, CPB1, CR2, CRTAC1, CSF1, CST3, CST5, CSTB, CTRC, CTSD, CTSL, CTSZ, CX3CL1, CXCL1, CXCL10, CXCL11, CXCL16, CXCL5, CXCL6, CXCL8, CXCL9, DCN, DECR1, DEFA1, DKK1, DLK1, DNER, DPP4, EFEMP1, EGFR, EIF4EBP1, ENG, EPCAM, EPHB4, F11, F11R, F2R, F3, F7, FABP2, FABP4, FABP6, FAP, FAS, FCGR2A, FCGR2B, FCGR3B, FCN2, FETUB, FGF19, FGF21, FGF5, FLT3LG, FST, GAS6, GDF15, GDF2, GDNF, GH1, GLO1, GNLY, GP1BA, GP6, GRN, HAO1, HAVCR1, HBEGF, HGF, HMOX1, HSPB1, HSPG2, ICAM1, ICAM2, ICAM3, IDUA, IFNG, IGFBP1, IGFBP2, IGFBP3, IGFBP6, IGFBP7, IKBKG, IL10, IL10RA, IL10RB, IL12B, IL13, IL15RA, IL16, IL17A, IL17C, IL17D, IL17RA, IL18BP, IL18R1, IL1A, IL1R1, IL1R2, IL1RN, IL2, IL20, IL20RA, IL22RA1, IL24, IL27, IL2RA, IL2RB, IL33, IL33R, IL36R, IL4, IL4R, IL5, IL6, IL6R, IL7, IL7R, ITGAM, ITGB1BP2, ITGB2, KIT, KITLG, KLK6, LCN2, LDLR, LEP, LGALS3, LGALS4, LGALS9, LIF, LIFR, LILRB1, LILRB2, LILRB5, LPL, LTA, LTBP2, LTBR, LYVE1, MARCO, MB, MBL2, MEGF9, MEPE, MERTK, MET, MFAP5, MMP1, MMP10, MMP12, MMP2, MMP3, MMP7, MMP9, MPO, NCAM1, NGF, NID1, NOTCH1, NOTCH3, NPPB, NRP1, NRTN, NTF3, OLR1, OSCAR, OSM, OSMR, PAM, PAPPA, PARP1, PCOLCE, PCSK9, PDCD1LG2, PDGFA, PDGFB, PECAM1, PGF, PGLYRP1, PI3, PIGR, PLA2G7, PLAT, PLAUR, PLTP, PLXNB2, PON3, PRCP, PRELP, PROC, PRSS2, PRSS27, PRSS8, PRTN3, PTPRS, PTX3, QPCT, RARRES2, REG1A, REG3A, REN, RETN, S100A12, SAA4, SCGB3A2, SELE, SELL, SELP, SELPLG, SERPINA12, SERPINA5, SERPINA7, SERPINE1, SFTPD, SIRPA, SIRT2, SLAMF1, SLAMF7, SOD1, SOD2, SORT1, SPARCL1, SPON1, SPON2, SPP1, SRC, ST6GAL1, STAMBP, STK4, SULT1A1, TCN2, TEK, TFF3, TFPI, TFRC, TGFA, TGFB1, TGFBI, TGFBR3, TGM2, THBD, THBS2, THBS4, THPO, TIE1, TIMD4, TIMP1, TIMP4, TNC, TNF, TNFRSF10A, TNFRSF10B, TNFRSF10C, TNFRSF11A, TNFRSF13B, TNFRSF14, TNFRSF1A, TNFRSF1B, TNFRSF9, TNFSF10, TNFSF11, TNFSF12, TNFSF13B, TNFSF14, TNXB, TREML2, TSLP, UMOD, VASN, VCAM1, VEGFA, VEGFD, VSIG2, VWF, XCL1
